Source: Rummagene, which extracts columns of genes from supplementary tables. Genes are given as human symbols even where the study used another organism, and not in the table's order.

Genes (29): PIP4K2A, MSMP, LAYN, MLN, PELO, SNUPN, FGFR1, ALDH2, PLG, AZGP1, COMT, CCL27, HEXIM2, COL6A3, CALB2, VAT1, JAG1, ADH1B, MCL1, KPNA2, A4GNT, KLC1, RFK, RAB1A, BMP7, APOE, GCKR, ANGPTL4, PTPN9
Column: CDTP2025-5711316.nxml-Table_2-Plasma_protein

Paper: PMC11870767
